Source: Rummagene, which extracts columns of genes from supplementary tables. Genes are given as human symbols even where the study used another organism, and not in the table's order.

Genes (16): ITGB4, ITGAV, GAPDH, MAPK1, ITGA1, TAGLN, AKAP12, ARHGAP35, TGM2, RAC1, RHOA, HMOX1, FZD6, CCND1, TLN1, PARVA
Column: dddt-18-2745.nxml-Table_1-Gene

Paper: PMC11227337
